Gene lists read by software from the paper's tables and supplementary files (Rummagene). Names were converted to human gene symbols, whatever the organism studied; row order is not kept.

Genes (7): RPS15, RPS17, RPS20, RPS19, RPS18, RPS13, RPS16
Column: ao5c02989_si_001.pdf-5-1

Genes (9): RPS28, RPS29, RPS27, RPS25, RPS23, RPS26, RPS24, FAU, RPS21
Column: ao5c02989_si_001.pdf-5-2

Paper: PMC12163852
